Paper: PMC7932699
Gene lists read by software from the paper's tables and supplementary files (Rummagene). Names were converted to human gene symbols, whatever the organism studied; row order is not kept.

Column: elife-62865.nxml--Loading_axis_PC2
Caption: (C8) and the heterochronically regulated genes (C9 and C12) identified in Figure 2A (see **Table 2**)  PCA loadingsGene symbolTRHDEPAX9COL9A2RTN4RAPC2CNMDHOXD13FAM69CWFIKKN2HOXA13LRRN3HPSE2SERPINB1ACDKN2BLTBP1CDH19PDZD2NLGN3MATN1MYOD1TSPAN11SERINC2FYBKIF1ACOL9A3
Genes (24): APC2, CDH19, CDKN2B, CNMD, COL9A2, COL9A3, DIPK1C, FYB1, HOXA13, HOXD13, HPSE2, KIF1A, LRRN3, LTBP1, MATN1, MYOD1, NLGN3, PAX9, PDZD2, RTN4R, SERINC2, TRHDE, TSPAN11, WFIKKN2
